Paper: PMC8318842
Source: Rummagene, which extracts columns of genes from supplementary tables. Genes are given as human symbols even where the study used another organism, and not in the table's order.

Column: fgene-12-702102.nxml--TF
Caption: tumor, and outcomes were assessed via the beeswarm packages in R (P < 0.05; **Table 4**)  Correlation between clinical featuresWFIKKN1PLAUOASLFGF17NPPAIL20RBMETSHC2Risk score
Genes (36): FOSL1 IRF4 SMAD2 LMNB1 BHLHE40 GATA3 SOX2 HOXC9 TP63 EGR2 FOXA1 MYH11 MEIS1 PPARG CENPA TFAP2A PRDM1 FOXP3 EPO E2F1 FOXM1 LEF1 HOXC11 BRF1 NCAPG KLF5 MYB SIX5 BATF FOXP2 HOXB7 E2F7 HOXB13 VDR GTF2I SPDEF

Column: fgene-12-702102.nxml--Gene
Caption: tumor, and outcomes were assessed via the beeswarm packages in R (P < 0.05; **Table 4**)  Correlation between clinical featuresWFIKKN1PLAUOASLFGF17NPPAIL20RBMETSHC2Risk score
Genes (8): NPPA FGF17 PLAU MET SHC2 WFIKKN1 OASL IL20RB

Column: Data_Sheet_1.XLS-Supplementary_Table_1-Supplementary_Table_1_Differentially_expressed_genes_DEGs_in_PAAD
Caption: specimens, 4,194 genes (expression of 2,313 was upregulated and expression of 1,881 was downregulated; **Supplementary Table 1**)  Click here for additional data file
Genes (2481): GPA33 CSTB NBPF14 BCL10 KRTAP13-2 BOLA2B RAB31 UPK2 SCART1 CBS FAM204A BPIFB1 CKS2 RPS27L IGL PLAUR DHRS12 HSD17B6 UCN2 POLN CNPY2 SERPINB7 HAVCR1 GABARAP MIPOL1 FLNC HEMK1 SLC7A5 CHMP4A PCDHA4 RPS10-NUDT3 EDRF1 CCL21 CLEC18B FAM186B RGPD8 MND1 TFF2 FEZF1 ZNF185 ZFP57 NCR3 FPR3 FAM153A DNASE1 GZMK BCL2A1 EML5 RPP21 LAMA1 PSCA AMY1A CCL4L2 SAMD9 EML6 LMNB1 UCN3 CES4A B3GNT3 H4C14 EFNA2 SIM2 CGB8 PKIA TMEM232 WFDC10B EMC6 SLC22A25 ARPIN-AP3S2 FER1L6 IZUMO1 FOXQ1 PRSS3 FOXS1 NUSAP1 KLRK1 HLA-DRB5 ELK3 RAP1B HAPLN3 DPP10 EMILIN1 CAPS2 PWP2 BAIAP2L2 ASPN DMBT1 SLAMF7 FAM156A SSC5D BCLAF1P2 SDC1 DMKN CLPSL2 NEDD4L CSMD3 LY6G6C SLAMF8 SERINC2 BLACAT1 TRIM15 TUT4 COQ8A OMP MAN2C1 OR1B1 GOLM1 DUOX2 MMP2 ACSM3 IRF4 DDX39B EPHA4 COL7A1 SRXN1 SFRP1 POLR2J2 CORO2A EPN1 ANKRD62 STIMATE-MUSTN1 AKAP12 KCP IFNE SRGN AGMAT CLPS IGFLR1 LY6E GLYATL1 HIF3A KLK8 SLC2A1 ACAT1 SMIM11 BCO1 TINAG IL2RA PHGR1 TRIL SRP19 H3C10 THY1 CYP2B6 RBM5 APOBEC1 SCG2 REG1A SYT6 MYCBPAP PDPK1 ZNF578 GUCA1C SLC1A1 RASSF10 SPOCD1 FABP2 CCDC163 LGALS3BP ISY1-RAB43 CLMP NBPF8 CD177 C11orf52 OAS1 KCNK1 DNAH9 RGPD2 SLC25A48 ZNG1E KISS1 PLEC PGA3 FERMT1 JPH2 B4GALNT3 TSPO2 FNDC10 C12orf60 FRZB TENM4 LY86 GLS2 RRAD SEMA6D NUF2 KRTDAP EFNB2 CYP3A4 PROC CDH15 SLC26A9 HOXA10 SMCO2 CCPG1 AASS ADAMTS7 GPR87 LEMD1 CIMIP2B PRM2 REN TWIST1 CUL9 ZNF23 CABP1 HES2 CRELD2 PAK6 KRT16 LOX ARL4C STXBP6 PGPEP1L PROCR GNG8 LRMDA FXYD1 BATF TYRP1 PADI3 PLXDC2 RPS15A DNAH12 FAM47E KLRB1 SP6 FOXM1 CRACD TPRN RRM2 LGALS8 CCL22 SPRR1A PADI1 KCNA5 AGR2 SULT1A3 GJB3 HOXC11 COL10A1 MYEF2 ZNF469 CCL20 CHRNA3 SEZ6L SLC27A5 FAM86B1 SDHC TTN TSPAN11 LRRC37A2 PLA2G4B FA2H IFIT2 LAMC2 SPINK1 SEMA3C AQP5 ZG16B CDH11 N4BP2L2 TTC9 GET4 TNFSF4 DBNDD2 CLDN2 EPHA3 KIF4A CDH23 SIGLEC15 CFAP91 HOXD9 WT1 XKR9 ACAA1 SERPINA12 MYH11 SIX1 SLC45A3 FLG BACE1 SNTG2 GIP PLPP4 REG1B OSCAR MYH7 AHR SYT1 CMC2 ANOS1 RPL36A UPK3A MTG1 LOC102724594 N4BP3 FRMD5 TICAM2 OMD PTGS2 CDC42EP5 TMEM266 DEFA3 PDXP SCD NTF4 STAC MUC13 SARNP NDUFA9 RCN3 RADIL S100A4 EMB BUB1 BST2 FGF18 GOLGA6L4 TMC5 NPIPB13 RBM4 FHL2 DNER CEACAM5 S100A6 NCOR2 PNPLA3 ZNF296 FXYD2 ZBTB7C HYPK TNFSF15 ARL17A FAHD2A EFNB1 MT-CO1 TTC4 TAF10 COL6A2 OR51B5 BMAL2 MARCO TRIP13 MICOS10-NBL1 CSAD LPAR3 SOX21 CA9 CLIP3 LY6D KLK10 SFN MMP16 WNT7B FIBCD1 SULT1A4 TVP23C LAIR2 C4B COL24A1 DSC3 JMJD7-PLA2G4B OAS3 OR51Q1 EDAR FAM177B LRRC15 BCL2L2-PABPN1 CRYBB1 PRDM1 HLA-DQB2 REEP3 SULT1B1 COL4A3 TUBA8 GUCY2C ANKS4B RPS29 SPATA22 CTRL WDR88 MAN2A2 OR1J1 GJB6 UPK3BL1 SLC30A2 B3GALT2 LRCH4 KIF26B GPR132 RAD51AP2 MCF2L SLC16A1 VGLL1 H4C8 CAPN9 SFRP2 NPIPB6 MFSD2A SPOCK3 DNAJC5B CACNA1E AKR7A3 PEBP4 TMEM238L RERGL NPHP3 ACTA1 ALDH3A1 DRC1 DRC8 DNAH7 KRT20 IL13RA2 CFAP44 COX20 ANXA8L1 ZNF337 ERICH6B SEC16B HS3ST1 PCSK7 NCF2 CD8B2 KIF18B CAPSL B3GNT6 AMY1C GPC6 CLPSL1 CDC25C TSPAN1 GRPR TCEAL7 ADAMTS12 PRR5-ARHGAP8 APCS CRNN SUGCT PPEF1 SACK1E CD79A DNAAF10 SNAI1 POU2AF1 ABLIM3 GAL3ST4 SMN2 CPA1 POF1B HSPE1-MOB4 RAB33A CNKSR3 SLC7A4 POSTN H2AC25 ANLN MISP SREK1 CRYM CHAD RHBG ACSL6 ACTA2 MLC1 NOX1 IFITM10 ZNF860 PRXL2B SLC16A12 VILL CD300LF SLC31A2 NAGS ST8SIA2 OIP5 SLC22A31 PNISR GOLGA8B HFM1 CD74 TNP1 SARDH IL24 AOPEP RPL17 FGF1 SDK1 AQP6 GPT2 SH3KBP1 LUM CYBRD1 TMEM119 BORCS8-MEF2B MTMR3 IGFBP4 SPOCK2 CYP46A1 THSD7B ZNF20 GREM1 IMPA2 CD55 KCNMB3 NPIPA1 MTPN ELOVL4 PYGB TRAT1 SERPIND1 EPHA8 CYB5D1 COCH RGS10 GLI2 ARL14 VNN1 XKR6 PRSS1 NUTM2D CD3E CFAP100 CHKB HLA-C SIDT2 CTRB2 NPIPA8 IQGAP3 EVPL H2BC17 CCZ1 WDR97 DPH7 KNL1 FBLN2 PTTG1 CRHR2 RSPH6A SEC11C COL11A1 HENMT1 PCDHA9 OLR1 WDR27 FGF11 GZMM LY96 EFCAB13 ADORA2A ULBP3 TPD52L1 RNPC3 LAMA3 LRRC66 CD52 FGF2 CPA4 NPR3 PITX1 SI GAP43 AQP12B SYT11 ENKUR TUBG2 EPHX3 CPA6 CEACAM7 H4C9 CTAGE15 FMOD CDRT4 PPBP HHIPL1 LRRC7 CACNG6 LGALS9B TNFRSF1B YBX3 TEN1 SPN PRCD COL1A1 LZTS1 PRRX1 OR6A2 NBPF26 H2AC19 ID1 WNT2 UMOD THOC1 STON2 SACK1B CCDC183 PSMA6 ENDOD1 F2RL1 CD1E NKAIN4 SLX1A H2BC4 GREB1L IFIT3 RBP1 SOX2 RIC3 CCNP RFLNA KIFC1 SARS2 INSL3 FOSL1 KLC1 LAMP5 CLSPN CACNG4 CCDC141 FBN1 RPL17-C18orf32 STXBP2 ACSL5 TAGAP GPHRA SLC16A5 LGALS4 ABCB6 ELAVL3 JCHAIN PLGLB1 RPL37A SEMA3E CCL8 BIK SMAD2 SLPI MAGED4 TNFAIP6 STC1 CCDC184 CCL5 AXL SGK1 CTRB1 DRP2 KRTAP19-6 ABTB3 CATSPERB ZNF90 CYP4B1 SPACA4 C6orf163 CTAGE8 ZNG1F CDKN2A DMD HLA-G CHRNA7 SCUBE3 SMN1 BTNL9 RPSA2 ITIH4 ZDHHC11B NHS MAB21L4 EIF3CL HBG2 SGPP2 ZNF208 TMPRSS15 STRADA CPXM2 TPGS1 ANKRD23 CGB3 TSPAN15 PCSK1 CST6 MUC16 TIGIT NEFL ATP1B1 REG3G KRT2 DTL STAG3 CCDC117 SYNE1 FBXL8 RFESD HLA-DRB1 PTGES HLA-B SERPINH1 CALHM3 CTAGE4 FAM163A NBPF9 TREM2 PCDH7 FAM217A DNAJC11 FNDC1 NEK2 JUP EPSTI1 PPP2R2D TSPAN8 SMIM24 UPF3A CDX1 CCN4 NOX4 FAM47E-STBD1 VEGFC PPP1R3G RNASE6 ANKRD36 POLI RAET1L FXYD5 TMEM190 CHRFAM7A ANO1 MCM10 CD300C APCDD1L DIPK1C PNPLA7 BMP7 SKAP2 KIF20A NRIP3 LCK COMMD3-BMI1 CYP27C1 CD300LG TMPRSS6 HOXC9 MS4A8 LHFPL5 MAL2 IHH PLAGL1 CALHM5 NPHS1 CIMIP1 LAX1 RNASE4 SULT2B1 COL4A1 GPHRB WNK2 CAPG MTMR11 CD2 TPX2 BACC1 HNRNPH1 PBK CYP51A1 DSG3 H2BC26 TLCD2 ACTB CSF2 TACSTD2 CEP68 KLF15 HPGD BCAN RPL18A AOX1 MMP1 CD3G GRB10 GSG1 ANXA8 HAS2 PXDN OR14A16 NINJ2 GAPDH CCR8 ACTR2 ZNF488 SPARC GPRC5A TAS2R46 GPR68 RETN TRMU KSR1 ATP5MF-PTCD1 OGFOD2 IYD RPL3L EGF IGFBP5 UGT1A6 PKP1 DERL2 SIT1 MT1H NPIPB8 INPP5J COL5A2 SPMIP5 ADAM8 COL28A1 GJB2 CYBB SERPINB9 PTRH1 LTA KLK6 OR10AD1 RAB3B FOXF1 SLC9A4 BUB1B AMY2A CRISP3 CENPA GDF10 GSDMC CALML6 RGPD5 ANXA10 GPR146 PKHD1L1 SLC24A3 WBP1 SELL MYB DCAF8 HHLA2 HSD11B1 PEA15 NPPA MGST1 DPP4 SLC22A4 CREB3L3 CCNB2 USP9Y PYURF APOBEC3C GIMAP2 EFNA3 P2RX1 CD207 PLBD1 TMEM200A GPR20 POLR2F EFNA5 TEPSIN TMEM176B MAOB DUOXA2 KCTD12 HEPACAM2 KL ANKRD7 MICOS10 SPRR1B BANF2 P2RY10 FSCB UBE2V1 COL14A1 FABP6 GDA DTWD1 GDPD5 LEF1 CNBD2 SLC6A6 MEMO1 PLA2G2D HTRA1 CENPI ZSCAN32 FHDC1 RXFP4 SPIN2A NDUFA7 RASSF2 TRMT9B H2AC18 RRAS LCN6 TP63 SYCN HOXB13 SAA2-SAA4 MMP13 WNT4 PLSCR3 SLX1B ARHGAP8 SCT APOL1 RGS16 VASP INTS6 HTR1B LPCAT3 HAMP FZD10 IGFBP7 PPARG POLR2J3 IFITM5 CD14 TCN1 LRRC31 ITGA11 DIABLO GTF2IRD2B CD1C FABP3 TMSB10 CCDC144A CHSY3 CXCL14 PI3 SULF2 SPEF2 GDPD4 CLCNKA ANKRD36B DLX5 IGFBP1 OR2D3 TOGARAM2 TASL CDH17 PLS1 CYP4F3 MUC5AC SKA3 FKBP11 CDKN3 BUB1B-PAK6 AGAP4 SLC5A1 TEX11 AURKA LY6G5B MMP23B CCL24 ANGPTL2 LRRC37A ZNF331 C4A SPDYE12 PRSS33 TOP3B ADH6 GALNT5 CXCL5 ITGB4 ARL6IP4 FGF12 DACT1 EDIL3 TMEM191C GTF2IRD2 EGR4 QTRT1 CCDC171 VSTM4 STPG3 MRPS33 MYOF COL8A2 FCGBP KRTCAP2 MRPL53 NUPR1 CEACAM6 H1-3 ST6GALNAC1 H2BC12L SPATA4 COL1A2 U2AF1 TMEM40 CHIT1 MYEOV ADGRV1 ARSI IL1A PTGIS DLGAP1 FAM184A MPEG1 PLA2G2C FSTL1 PRR15 TBC1D3D CMKLR2 CBR3 COMTD1 CFAP298-TCP10L MMP10 PRL FGF19 COL8A1 CCL15 AKR1B10 HLA-DPB1 ONECUT3 CYP2C9 SLC5A9 FAM13A PMAIP1 NOMO3 TNFRSF10A CHGB RGPD6 SARM1 NFAM1 GPR183 AMIGO2 SPTSSB HMMR GCNT3 CCNA2 RIBC2 AK4 BHLHE40 ABCA5 TK1 PRORP FZD2 DUSP5 C1QTNF2 IL12RB2 ARPC4-TTLL3 VPREB3 ZACN SYT12 CRABP2 MOGAT2 PCDHA10 PRSS2 HAVCR2 FGF17 TRPV3 UPK3B SYPL2 LIPH GOLGA8A CYP2E1 NBPF10 ALPG SACK1A APOC1 KCNS1 MUC5B E2F1 HOXA1 OR9K2 TRIM67 EPYC PHYHD1 WDR73 CEP55 RNF39 DPEP1 HS3ST2 GH1 ECT2 TM7SF2 DRD1 ARX HS3ST3A1 AQP8 TWSG1 ERN2 P2RY2 CLCN1 F2RL2 MROH6 CCL18 HEXD PDCD1 TBC1D3L ICAM3 DEPDC1B TCL1A XDH OR4D10 ACAD11 FBXO15 GAST SERPINI2 DYRK4 APOBR KCND2 BRINP1 EIF3L LIMS3 FOXD1 MCEMP1 ADAMDEC1 SERTAD4 CDCP1 CAMK2N2 TMPRSS4 STARD5 ART3 GSTT2B IFNK GPR137B OR2D2 ARL5C ANGPT2 XIRP1 POC1A ATP6V0D2 CD5L SLC6A19 MYCL MSMB DDX47 PRDM5 GOLGA8M OR52N5 SULT1E1 EFNB3 KRT6B MATN3 FARP1 HSD17B4 UBASH3A PLAAT4 HBA2 SKIDA1 GOLGA6L10 HOMER2 NDUFA13 ZNF703 DUOXA1 OR5K2 HPCAL4 SLC6A14 POLR1D KCNK13 SLFNL1 ARC C18orf32 IRAK2 ECHDC2 AGT APOA5 PNOC CSF2RB ADARB2 SGCD SULF1 SLC4A11 CCL13 ADGRF1 S1PR4 TIMD4 MST1 C1QC SERPINB2 SCGB1C1 CKAP2L PTPRR SPSB4 CCNK CH25H RBM34 PIK3R2 TFF3 CDK11A IGFBPL1 KIAA1549L PDIA2 POU2F3 TPST2 HLA-A METTL22 CD93 TFF1 TPSG1 TLR7 KIF18A ALDH3B2 MAB21L2 BBS1 EGFL8 DEPTOR SYCP2L KLHDC7B EGLN3 OR5P2 TNFRSF9 BTNL8 IL22RA1 FGL2 H2BC11 SHISA2 PAM16 ARL9 GPHA2 ZNG1B STYK1 SCML4 ALKAL2 KLK1 IBSP PEX5L NCAPG DNAH11 IL2RB ANGPTL7 MYLK2 LBH TTC7B RAB42 CDC42EP2 S100P SRSF11 PMFBP1 H2AC11 IRX5 PIMREG ALG1L2 SPCS2 S100A11 CCDC30 GIMAP5 GPS2 C11orf86 ZNF564 CTRC CCR7 INS-IGF2 FER1L5 TMSB15B ADAM32 CCDC196 KCNMB4 IL20RB CYP2W1 PILRB S100A16 SLC39A5 MATN4 OXTR SERPINA1 IL21R HMGA1 SPDYE16 ADAMTS17 LY6H H2BC6 KDM5D TMCC3 DNAH14 UBE2T SPACA3 ALPI TMEM150B DIO2 PDCD1LG2 CAPN5 CCL25 RNF183 ACADL CD70 ANKRD20A1 ZFPL1 MUSTN1 CKM IFI30 SLC13A5 ZNF365 RAP2B E2F2 INO80B CIDEB PTHLH RGPD1 BRF1 TSPOAP1 LOC102724023 NDC80 NBPF1 ADIRF RAB43 EPB41L4B EXO1 EDNRA DKK1 CDCA7 RNF19B NUDT4B ZBTB16 KIF2C ANAPC5 IZUMO4 NME2 LMO3 SLC9A2 H2BC7 CDCA2 SFTPC CDCA8 EEF1D COXFA4L3 CHRNA1 OR52N1 GOLGA8Q ITIH2 CA4 SETD6 CXCR4 HLA-DQA2 CST2 HOXA3 SDC4 ZDHHC11 RAC2 SLC25A45 IL1R2 HSFX1 SAP25 ITIH1 ZBP1 PCDHGA8 CCL26 USP44 RYR2 ZBED2 LAT ERC2 EPS8L3 ADAMTS6 FBXO9 CXCR5 IGFL2 S100A2 CD248 ZC3H14 GCOM1 PIGR NOTCH2NLA DMBX1 CALB2 NOMO1 RIPPLY3 HCAR2 CCKBR OARD1 ST20-MTHFS BTBD16 VIPR2 LOXL2 RAD51 GTSE1 MAP1A GPX2 DHRS9 MMP14 KLF5 AHNAK HOXA11 STK33 SLA2 SPON1 MAP1B FREM1 GPR153 RGL3 C1QA ACTN2 CCDC110 PSMC1 TGM2 CFAP70 PHLDA2 ADGRG7 MYO1A GAMT TRIM54 ICOS HLA-DQA1 PMM2 PLAU HAS1 CPXM1 RUNX3 STS GTF2H4 PSMA2 CAMK2N1 AS3MT KLF2 CCN2 COL22A1 TOMM5 CAMP LTBP1 ST6GAL2 GTF2I CLASRP CTSE ASPHD2 HTRA4 PLGLB2 MMP28 RMI2 KPNA7 MYADM TLR8 CELA3B ODAM NRG2 LTB ABCA12 LIPF CYP26A1 FOXF2 FFAR2 PABPC4 LYPD3 POU2AF2 TMED7-TICAM2 OPN1SW SNURF CREG2 CBFA2T3 ZNF177 EVI2B PCBP2 CNN1 LGALS3 MT-CO3 MUC17 COA1 ITGB6 DEPDC1 SFRP4 AMY2B ARHGDIG CARD11 TMEM132E PIK3CG ZNF442 FRMD4A TRIM31 PCDHA11 MYBPC3 KREMEN2 TNFSF11 DCAF5 KCNN2 NDP CYP2C18 CELA2B ANKRD53 AHNAK2 IL4I1 B3GAT2 ADAM12 GMNN RUNX2 SERF1A ATP1A3 WFDC2 IGFL1 ITGA2 MASP2 OLFML2B CFAP144 RNF186 ALPK2 TNFRSF17 TM6SF2 CXCL13 UNC5C LCN1 IGFN1 MSN NUTM2A IL11 ANXA13 H2AC13 PSMD9 GABRD CDC45 LRRC8E TLCD4-RWDD3 BPIFA2 IL7R PNMA1 MFAP5 CHST13 CFAP251 SLC9A3 HOXC8 PRPF40B CCZ1B SAA4 LIF MMP11 ZNF625 ARL11 MYOM2 ZNF706 NTRK3 TCEA3 COL12A1 FBXW12 HEPH CXCL8 KCNIP3 CD33 KLK7 CDHR2 DCD PLAAT2 PAIP2B SCEL NPIPB5 DLGAP5 TXNL4A MARVELD1 CPB1 ATF7IP2 IFT20 CD40LG SCLY HLA-E SLC52A3 SYNDIG1 ESPN RAB7B KRT23 SERPINB4 OASL EPO EEF1G PRR4 GDPD2 CD27 COX6B2 SIGLEC11 CDT1 PPP1R16A STMN2 STRA6 ITGA3 ADHFE1 NT5E ALKBH6 COL5A1 AOC1 SDR16C5 BHLHA15 PRH1 DPYSL3 GATA3 H2BC9 ADGRG6 LAMB3 HOXA13 CTHRC1 HBEGF PSMD6 CST1 ISLR CCL17 RBM14-RBM4 COBLL1 FLG2 FCGR3A OR10J1 OSM RND3 NPEPL1 SH2D1A ARHGAP40 CCK LDLRAD1 SHC2 DDT PRM1 VSIG2 PMF1-BGLAP CRYBG2 C19orf33 TRIM10 GOLGA8R CERKL CGB5 RPL39 DNAH2 S100A3 CDHR5 NDUFA11 CLK4 SLC16A6 TRIM29 KRT7 ZPLD1 AGR3 ALB C2orf92 PFKP NPIPB2 S100A10 HOOK2 ERCC6L MRPS24 LRRN1 OR13C2 EGR2 SERTM1 AQP9 GJB5 UNC5B SLC38A5 GRB14 LCN10 LTC4S FCER1A CELA2A KRT6A THEM5 OBSCN GPR35 ENTPD2 MSTO1 C8G ABHD16A ALKAL1 TGM7 KRABD1 SCIN HTR1D TTLL7 BTNL3 CHRNB3 CLDN18 HOXB8 CILP2 CTXN1 MARCHF11 TFAP2A FAM227B CDH3 KIF15 CEL CDC20 SPC24 ZNF410 CTLA4 CCR1 CERS4 C3orf70 ZBTB9 BCAS1 MCOLN3 DNLZ MATR3 NPIPA5 LYPD2 TNFRSF11B PLEKHH1 SPDEF TNS4 ZNRF3 S100A5 TRHDE FAM131B GNA15 ABCC6 C6orf58 VMO1 DKK2 GBP3 CTSS CENPW BICDL2 KLHL4 TUBE1 HLA-DOA HPSE GOLGA8N ADAMTS2 PLA2G7 RTKN2 SH2D7 BGN SELPLG SMIM32 CLEC18A LRFN4 TMEM233 FOXD2 KRT1 NECTIN4 CD3D CDA MDK CD28 STIMATE PGA4 SACK1D HOXB9 VSTM2L CMC1 H2AC8 HK2 ABHD1 MRNIP ADAMTS14 CUZD1 AMY1B SEMA7A PTTG1IP ZNF559-ZNF177 EIF3M GJC3 HCAR1 HFE TXNDC5 LYZ SLC13A2 EGFL6 CHRM3 CHMP4B PDK2 SLC2A14 MEIS1 HSPA6 INHBA IGLL5 RAMACL PLAT MSX2 FGL1 H2AC6 OLFM4 KIF11 HM13 TMEM52 MBOAT2 CAPN8 AKR1C4 CLCN4 CXCR3 UQCRB S100A14 LSMEM1 H4C15 PHYKPL NPTX1 CHST6 MTUS2 CRYZL2P-SEC16B GZMA CDK5RAP3 LRCH2 KLHL30 EBLN2 TVP23C-CDRT4 CTSK EPHX4 RARRES1 KIRREL2 TTYH1 TATDN1 SPMIP1 SAPCD2 TNFRSF21 F8A3 MYCN ILK MARCHF4 GPSM3 KCNJ2 ZNF709 PNLIPRP2 CPNE7 ANKRD30B KLHDC2 CELA3A ASB3 CA14 F11 GJA1 SPCS1 SYT13 CRACR2B AMHR2 XCL2 BSCL2 MRC1 SPDYE2 CYSLTR2 LEKR1 H3C6 SORCS2 GJB4 SPINK4 RASA4 TRIM14 NCAPH SPSB3 HRH1 NDUFV2 ZNF493 TSSK3 OR56A4 TAFA5 NTS AGRP CAVIN1 IFI6 DNAH17 PAEP TSPAN2 AZGP1 IGFL3 MYL9 TMEM270 FAM240C DAPP1 HTR2B HYI C16orf54 LOC102724971 POMC TM4SF20 MARCKSL1 ERP27 MMP3 ULBP2 CPE PDE4DIP PVRIG SLC43A1 HTRA3 SLC44A4 HTD2 NOMO2 ABHD17C NRP2 WDR13 GEM SKA1 MYT1L NUDT6 TBX15 ALDH1L1 NMUR2 GINS1 MIA2 CLYBL HOXC4 FRRS1L ARL17B MELK PSMG4 ECE2 PAH CAPN3 NHEJ1 ALPP VNN2 FYB1 CNTNAP3B LCP1 GOLGA8K SNCAIP PLN HPDL CGA QPCT B4GALT5 FOXP2 NME1-NME2 SEMA3A PRAP1 HOXB7 PRND NPC1L1 OAS2 MTCP1 GSTT2 FGFBP1 LGR5 SEC14L4 TMEM92 AURKB TG ATM CLRN3 NRG3 TOR4A NALF1 TMEM258 PLIN5 XRRA1 SPX STK25 MMP9 TM9SF1 CYB5A CD109 SSTR2 UHRF1 UGT1A10 FOXA1 CD1A KLK4 FAM3B C8B MN1 CNTN1 CEP43 SV2A CEACAM18 CDR2L DPH6 BCKDHA CDKN2B HOXB5 PDCD4 LRRC8A CYP2S1 CECR2 TMT1B LRRC55 STMND1 GATM SLC4A5 KRT19 SDR39U1 WNT7A JMJD7 CXXC1 ASF1B CPT1B CCL7 H3C4 FLRT2 APOE DIAPH3 PKD1L2 HDAC10 TMEM45B TRIM34 ISL2 MB21D2 NPIPB4 CD83 SERPINB3 TNN NMU MZB1 GATD3 TNC VCAN NEIL1 MUC7 GIMAP1-GIMAP5 CRTAM C3orf80 RAB24 DNASE2B RGN PAN2 SKP1 WNT10A COL4A2 FOXC2 FUNDC2 PRSS16 PLAC8 MMD RAD52 SYNJ2BP-COX16 PSORS1C2 FGFR1 TIMP1 AEBP1 PGGHG COMP TMEM134 HPN H3-3A VDR SLC46A1 EGR3 SPNS1 PRRX2 NPIPB12 CENPT SDK2 MYL7 MT1G BRME1 CPA2 AQP12A CD5 NUTM2B RASA4B DSG2 PM20D1 MSANTD1 PIP GBP4 CDCA5 OR2I1 IFI27 SERTAD1 TPO ETV7 EIF3F OR51I2 BNIP3 PPL SAMD5 RBPJL ACSM6 IKZF3 FOLR2 BBIP1 NUCB2 AMTN FZD7 GINS2 TBC1D3C ABCA10 LY75 PNMA8C PRSS41 TM4SF4 DTNA FOLH1 CD180 EIF3C GPNMB PIGL PNLIPRP1 FAM3D ARHGAP42 TMEM130 PMEPA1 TMED6 SIGLEC8 WDFY2 AGAP5 CELF6 TAF1D CXCL10 TOP2A FOXJ1 RCL1 ADORA2B FERMT3 SLC22A3 CLIC3 NDST2 AKAP3 GP2 FAM156B LRRIQ1 CYP24A1 NTSR1 CEACAM1 CENPE CCDC180 CMTM3 SRMS MYO7B SLAMF9 FTL PABPC1L MYL2 SCRN3 UBE2QL1 PLA2G6 DQX1 SIX5 IL2RG APOL6 GTF2H2C CLK3 LRRC24 MSH5 FAM171B ESR2 MAT1A PRR11 SMPX UBXN10 AARSD1 C5 IRF9 CYP1B1 VXN SLC1A2 IGLON5 PLCXD2 GREM2 SDS SYT15 LHFPL7 EEF1A2 COX6A2 PLEK2 CELSR1 A1BG P2RY14 ATP8A2 FOXL1 ACTR3C HPX NPSR1 IGSF5 ZAN CD36 ARL4D CDK3 CEMIP TMEM26 TNFRSF18 CLDN23 BIRC7 ADAM9 SERPINB5 F5 MMP7 COL17A1 SLC25A27 PNMA2 TBC1D3B HSD17B14 DGCR6 IL1RN ZNG1A MET C6orf15 COL3A1 SPRR2E FOXP3 DKK4 ST6GALNAC5 TMED3 WFIKKN1 SPC25 FMC1-LUC7L2 FITM1 RPL39L NPIPB3 GSTA2 GABRP NUGGC EFNA4 SYTL1 CFAP119 TRIM50 MUCL3 FAM193B GOLGA8O ANKRD40CL FDCSP GSTM2 DMRTC1B MT1X ADGRF4 SLC16A4 AP1G2 NPIPA9 CARTPT ZNF888 CST4 SRPX2 PPP2R2C GNMT AGMO FSCN1 SOSTDC1 RAB41 TNFSF9 FNDC11 MEDAG KRT17 PRR35 NOTUM ESM1 H2AC7 RHBDL2 SLC9A5 NBPF12 PLEKHG1 ELF4 SERPINA3 CCNJL ZNF98 PF4 PLEKHH3 APLN PERP SLC16A10 FUT3 ARHGEF4 PTPRH HLA-DRA LCN2 CCDC89 FIBIN MGLL OBSL1 FBXO16 HSF4 RNF212 CFAP45 PHC1 BRSK2 ARIH2 FAM221A IGSF6 HOXC6 NDNF NPIPA7 PTAFR TRPV6 DPH1 MYOC NRG4 ENOSF1 MGAT2 PTF1A PADI4 INTS11 PLPP5 PDPN DNHD1 MYL1 CHN2 MOGAT3 ALG9 SLAMF6 EPHA2 APOBEC3D UBASH3B TBC1D2 FGF20 NDUFS7 SHH KRT81 EPHX2 SYBU RIPOR3 RNF223 NOS2 IFRD1 USP15 PLA2G1B PI15 MNMIP1 MAGEB17 LAD1 PCDHA7 ANKHD1-EIF4EBP3 PRODH2 PLA2G4C ISG15 VAV1 DNAJC25-GNG10 MPPE1 MYO15A EHD3 MROH7 ARHGDIB LIMS4 KCNN4 ADAM19 PSG4 USH1C SYNE2 MUC3A TRIM74 EIF4A1 TTYH3 MAGED4B TACR2 CHRD BASP1 LPAR5 ATRIP BMP4 GVQW3 CD86 CSDC2 HAUS7 ASPM IPO4 ST8SIA4 ANXA1 PHACTR3 NPY5R FXYD4 RTP4 LAPTM5 ANKRD1 FUCA1 CCDC66 SIRPG CALCB BEGAIN HOXB6 CIMAP1C FN1 C5orf46 TM4SF5 PIGP TMEM171 CCR4 RBM20 PGA5 LGALS1 GZMH CLIC1 TMIGD2 TREM1 ANKRD18A IRX6 ORC1 SYCE1 GTF2H2 CDK5R2 EVI2A NPIPA2 ZIC2 TTLL3 SHCBP1 ZNF280D CST7 SLC6A16 GIT2 ATP4A CRISPLD1 LYRM9 VSIG1 NOG SLC16A3 RNASEK PBOV1 NPIPA3 NBPF19 IDO1 MKI67 NQO1 SH3YL1 HOXC10 ACTG2 CCL14 DNAH10 TMEM72 E2F7 TRPV1 TMEM154 B3GALNT2 PAQR8 SNX15 TREML2 PRRG4 RP2 UBE2C THBS2 ONECUT1 SFTA2 AREG PRSS51 TRAPPC5 SERPINE1 NRN1L NKX3-2 GCNT1 AMN MRPL38 EZR CLXN CATSPER1 ZNF667 CXCL16 GRIN2D LGR6 ARF6 PSAPL1 CYLC2 APLNR PTK6 ECM1 NR1I2 DOK5 MXRA5 NT5C1A TMEM158 E2F8 PDHA1 HYDIN EREG GOLGA8T MKNK1 HBA1 BCL11B SGO1 NAIP GOLGA6L9 SNCG TIMP3 SIK1 GJC2 SORBS2 NBPF20 MAFB MRC2 ANKHD1 TRIM73 CXCL9 NPIPB9 KASH5 F2R GPRC6A PTGER2 CCL19 HPGDS KIF14 TMIE CLEC11A SERF1B CCDC57 SOWAHC PPP1R14D NEIL3 IGFBP3 MSLN LUC7L SLITRK6 RTEL1 ADTRP MOXD1 TAS2R7 MDFI GPR150 PPP1R14C SUCNR1 LTBP2 SLC2A11 LRRC74A KIAA0408 ANTXR1 RABGEF1 TTK CDK1 CYP3A43 CCDC170 CD68 MIA HJURP SLC38A3 GRAMD1B OGN

Column: Data_Sheet_1.XLS-Supplementary_Table_2-Supplementary_Table_2_Differentially_expressed_immune-related_genes_DEIRGs_in_PAAD
Caption: specimens, 4,194 genes (expression of 2,313 was upregulated and expression of 1,881 was downregulated; **Supplementary Table 1**)  Click here for additional data file
Genes (300): CCL7 PIK3R2 NRP2 EREG HLA-DRB5 S100A6 NRG3 CD1E APLN MUC5AC CCL4L2 NTF4 TNFSF11 CCL18 ESM1 MASP2 VEGFC POMC FCGR3A CD14 CD74 CD86 NOX1 OGN TNFRSF17 IFNK XCL2 ILK AMHR2 CARD11 LCK HBEGF MMP9 PLAU ESR2 LCN1 NCR3 IL1RN TAFA5 CTSE CD3E CGB5 RETN PAEP CCL24 CXCL13 IFI30 ICOS HLA-A SDC1 VAV1 OASL NRG4 FGF2 FGF1 CD70 LYZ FAM3B MDK CCL19 LOC102724971 F2RL1 NTS OAS1 LAT GPHA2 NR1I2 OSM IL21R AGT IL2RB VDR ALB DEFA3 LTA AHNAK LTBP2 FGF12 FGF18 IL20RB HLA-E PTGER2 BMP4 IFNE CD28 IL11 OLR1 NPR3 KLRK1 HLA-DQA1 HLA-G CCR7 IL2RG PROC GDF10 CCL17 CRABP2 DKK1 NUDT6 S100A10 APLNR CRHR2 CXCL8 SLPI IL1R2 FGF20 ULBP2 PDIA2 S100A16 TNFSF9 BPIFA2 GREM1 NRG2 C5 IGL CYSLTR2 PIK3CG EDNRA CHIT1 SCG2 CD1C LCN10 CXCL16 F2R NDP SEMA3C CSF2 SH2D1A NPPA INSL3 HFE HLA-DRB1 CGB3 IL2RA CLEC11A TNFRSF1B TMSB10 C8G LTB AREG IL7R PROCR IL24 GAST PLAUR FAM3D CCL8 S100A3 REG1A SYTL1 CGA WFIKKN1 GH1 LGR5 CXCL14 OXTR EGF KL PNOC MIA IL12RB2 NCOR2 PI3 SSTR2 CCL14 BPIFB1 IL13RA2 IDO1 PCSK1 PI15 IRF9 ANGPTL7 HLA-DOA DMBT1 BMP7 TNFRSF10A IL1A CCL15 FGF19 UCN2 DCD TG CSF2RB CD3D ISG15 PPARG PTAFR SEMA3E SEMA3A TNFRSF21 HLA-DPB1 CCL25 PRL CXCR4 LIF ID1 EPO ACTA1 TMPRSS6 MET CST4 CXCR3 SEMA7A CCL22 CCR4 FABP6 CTSS APOBEC3C DUOX2 CCL20 INS-IGF2 SERPINA3 SERPIND1 CCR1 CGB8 CCL13 PAK6 HLA-DRA S100P CALCB CD3G NOX4 HSPA6 BCL10 AZGP1 LCN6 IL22RA1 HAMP CMTM3 CD40LG CCR8 TNFSF4 LCN2 CCL5 TLR8 ANOS1 VIPR2 PPBP ANGPTL2 CCL21 REG3G CXCR5 PLAAT4 CAMP LTBP1 RAC2 TLR7 PSMC1 TNFSF15 FABP3 S100A5 BST2 S100A11 NOS2 FABP2 SHC2 AQP9 TNFRSF9 SCT CD1A PDCD1 PSMD6 GREM2 SDC4 PF4 INHBA TMSB15B HLA-C RBP1 TNC MARCO CHGB CXCL9 CCL26 SEMA6D PTGS2 CXCL5 HLA-DQA2 TNFRSF11B CD79A HLA-B CCK LGR6 UCN3 S100A2 S100A14 PTHLH TNFRSF18 GIP AGRP STC1 WFDC2 CTLA4 CXCL10 CCN2 FGF17 ULBP3 CYBB RAET1L FGFR1

Column: Data_Sheet_1.XLS-Supplementary_Table_5-Supplementary_Table_5_Correlation_between_expression_of_TFs_and_OS-related_IRGs
Caption: specimens, 4,194 genes (expression of 2,313 was upregulated and expression of 1,881 was downregulated; **Supplementary Table 1**)  Click here for additional data file
Genes (16): E2F1 PPARG PRDM1 LMNB1 EGR2 FOSL1 LEF1 TF BHLHE40 FOXM1 KLF5 VDR TP63 GATA3 TFAP2A GTF2I

Column: Data_Sheet_1.XLS-Supplementary_Table_5-Unnamed_1
Caption: specimens, 4,194 genes (expression of 2,313 was upregulated and expression of 1,881 was downregulated; **Supplementary Table 1**)  Click here for additional data file
Genes (28): PSMC1 PLAUR NRP2 SDC4 AHNAK S100A11 TNFRSF10A VDR IL1RN S100A2 NRG2 OASL SHC2 EDNRA UCN2 TNFSF4 PLAU CRABP2 PLAAT4 TMSB10 IL11 NOX4 INHBA MET BCL10 TNFRSF21 FGF17 S100A16
